Source: Rummagene, which extracts columns of genes from supplementary tables. Genes are given as human symbols even where the study used another organism, and not in the table's order.

Genes (14): CT47A2, CT47A6, DUX4, IGF2BP1, MAGEA12, MAGEA2, MAGEA2B, MAGEA3, MAGEA6, MAGEC1, MSLN, TMEM158, XAGE1A, XAGE1B
Column: 41379_2020_Article_630.nxml--Gene_name
Caption: genes by increasing relative standard deviation (RSD) of expression in ATC (Fig. 1c; Table **2**)  Top 20 identified ATC-exclusive markersIGF2BP1MAGEA2BMAGEA2DUX4L2DUX4L6DUX4L5MAGEA3MAGEA6MAGEA12DUX4DUX4L3XAGE1EXAGE1BXAGE1DCT47A2XAGE1ACT47A6MAGEC1TMEM158MSLN

Paper: PMC7806508
